Paper: PMC3432702
Gene lists read by software from the paper's tables and supplementary files (Rummagene). Names were converted to human gene symbols, whatever the organism studied; row order is not kept.

Column: NIHMS390374-supplement-1.pdf-11-Gene
Caption: melanoma mutations more comprehensively, we performed exome sequencing of 147 primary or metastatic melanomas (**Supplementary Tables 1 and 2**)
Genes (27): DNAH5 DYNC1I1 E2F1 ELAPOR2 GABRB2 GIMAP7 GPR20 GRID2 ISX KCNH7 KCNT2 KL LRP2 MSR1 NELL1 NETO1 NR3C2 NRG3 OPN5 OR13C8 OR4A15 OR4K1 OR4M1 OR6C1 PAH PRSS58 RICTOR

Column: NIHMS390374-supplement-1.pdf-12-Gene
Caption: melanoma mutations more comprehensively, we performed exome sequencing of 147 primary or metastatic melanomas (**Supplementary Tables 1 and 2**)
Genes (14): CNOT9 RNF217 S100A7 SLC22A2 SLC27A6 STAC TRIM58 TSHZ2 TUBA3C UPB1 WDR49 WNK3 ZNF385D ZNF536

Column: NIHMS390374-supplement-1.pdf-13-Gene
Caption: melanoma mutations more comprehensively, we performed exome sequencing of 147 primary or metastatic melanomas (**Supplementary Tables 1 and 2**)
Genes (29): ADAM7 BRAF BRINP3 C6 CAPZA3 CASR CD163 CD163L1 DCC DSG4 FYB2 GRIN3A GRM3 MAGEC1 NPAP1 NRAS OR4K15 PPP6C PTPRK RAC1 SACK1B SI SLC15A2 TLR4 TNC TNR TP53 TPTE WDR49

Column: NIHMS390374-supplement-1.pdf-15-Gene
Caption: melanoma mutations more comprehensively, we performed exome sequencing of 147 primary or metastatic melanomas (**Supplementary Tables 1 and 2**)
Genes (31): C9 CADM2 CAPZA3 CDH9 COL14A1 COL4A5 CYP2C18 CYRIA DNAH3 ENPEP EYA2 FSTL5 JAKMIP2 KCNH7 MECOM MYOCD NEXMIF ODAD2 OR4K15 PCDH15 PPP6C PTPRK RBP3 SIGLEC12 TBX15 TGM3 TP53 TPTE USH1C WDR49 ZNF385D

Column: NIHMS390374-supplement-1.pdf-16-BRAF
Caption: melanoma mutations more comprehensively, we performed exome sequencing of 147 primary or metastatic melanomas (**Supplementary Tables 1 and 2**)
Genes (24): ADAM7 ADAMTS18 ADAMTS20 ANK3 BRINP3 CD163 CD163L1 COL11A1 COL14A1 COL3A1 COL4A5 COL5A1 CSMD2 DCC DSG4 MUC17 PTPRD RELN RP1 SACK1B SCN10A SI SPHKAP XDH

Column: NIHMS390374-supplement-1.pdf-17-Symbol
Caption: melanoma mutations more comprehensively, we performed exome sequencing of 147 primary or metastatic melanomas (**Supplementary Tables 1 and 2**)
Genes (25): ADAMDEC1 APOB C6 CDH6 CDH9 DNAH3 ERICH3 FAT4 FYB2 GRID2 GRIN3A GRM3 MAGEC1 NPAP1 NRAS ODAD2 PCDH15 PTPRK RFX6 SLC15A2 SLCO1B3 SPATA18 TNR TPTE USH2A

Column: NIHMS390374-supplement-1.pdf-18-Gene
Caption: melanoma mutations more comprehensively, we performed exome sequencing of 147 primary or metastatic melanomas (**Supplementary Tables 1 and 2**)
Genes (14): MAP2K1 MAP2K3 MAP2K4 MAP2K5 MAP2K6 MAP3K10 MAP3K11 MAP3K12 MAP3K13 MAP3K15 MAP3K4 MAP3K5 MAP3K6 MAP3K8

Column: NIHMS390374-supplement-1.pdf-19-Gene
Caption: melanoma mutations more comprehensively, we performed exome sequencing of 147 primary or metastatic melanomas (**Supplementary Tables 1 and 2**)
Genes (12): MAP3K8 MAP3K9 MAP4K2 MAP4K3 MAPK1 MAPK10 MAPK13 MAPK14 MAPK6 MAPK7 MAPK8 MAPK9

Column: NIHMS390374-supplement-1.pdf-20-Unnamed_0
Caption: melanoma mutations more comprehensively, we performed exome sequencing of 147 primary or metastatic melanomas (**Supplementary Tables 1 and 2**)
Genes (10): ARID2 CCNQ CYRIA DCC ME1 NF1 SLC22A25 TGM3 TP53 ZNF560

Column: nihms390374.pdf-0-Gene; nihms390374.nxml--Gene
Caption: Benjamini-Hochberg– corrected P values <0.05 were highly ranked for mutation burden in sun-exposed melanomas (**Table 1**)  Expressed genes with significant overall mutation burden in sun-exposed melanomaBRAFNRASDCCTNCTP53PTPRKPPP6CTLR4CD163L1GRM3NPAP1SLC15A2RAC1MAGEC1JAKMIP2
Genes (15): BRAF CD163L1 DCC GRM3 JAKMIP2 MAGEC1 NPAP1 NRAS PPP6C PTPRK RAC1 SLC15A2 TLR4 TNC TP53
